Source: Rummagene, which extracts columns of genes from supplementary tables. Genes are given as human symbols even where the study used another organism, and not in the table's order.

Genes (1543): ABCA2, ABCB6, ABCC4, ABCG4, ABHD11, ABHD13, ABHD4, ABLIM1, ABTB1, ACBD4, ACCS, ACOT1, ACOT9, ACOXL, ACP3, ACSL1, ACSM4, ADA2, ADAM11, ADAM15, ADAM33, ADAMTS8, ADAMTS9, ADCY2, ADCY3, ADCY5, ADCY6, ADCY8, ADGRG2, ADGRG7, ADGRL3, ADK, ADM5, ADRA2B, AFG1L, AGAP9, AGER, AGGF1, AGO3, AGPAT1, AHI1, AHNAK, AK3, AK6, AKAP12, AKAP17A, AKAP19, AKR1C3, ALG11, ALG1L2, ALG8, ALKBH2, ALKBH3, ALPK2, AMIGO1, AMN1, AMPD3, AMPH, ANGPT2, ANKRD1, ANKRD13C, ANKRD16, ANKRD24, ANKRD36B, ANKRD9, ANKS6, ANO6, ANO7, ANTXR2, ANXA1, ANXA2, ANXA6, AOC2, AOC3, AP1M2, AP1S2, AP3M2, APBB2, APCDD1, APIP, APOA2, APOBEC3B, APOBEC3D, APOBEC3F, APOBEC3G, APOC1, APOE, APOL2, APOLD1, AREL1, ARFGEF3, ARFRP1, ARHGAP23, ARHGAP42, ARHGDIG, ARHGEF25, ARL2BP, ARMC7, ARMC9, ARNT2, ARRDC3, ARSA, ARSD, ART5, ARVCF, ASAH2B, ASAP2, ASB13, ASF1B, ASH1L, ASH2L, ASIC1, ASIC3, ASMTL, ASPG, ASPNAT, ATF2, ATG2B, ATL2, ATM, ATP11A, ATP11B, ATP12A, ATP6V0E2, ATP6V1B2, ATP8A2, ATRX, AUTS2, AXIN1, B3GALNT1, B3GALT5, B3GAT1, B4GALT7, B9D1, BACE1, BACH2, BAMBI, BANP, BCAS3, BCAS4, BCAT1, BCAT2, BDKRB2, BEX1, BGN, BHLHE40, BICD1, BICDL2, BID, BIN3, BIRC5, BLOC1S4, BLVRA, BLVRB, BMI1, BMP4, BMPER, BMPR2, BNIPL, BRAF, BRD9, BRDT, BRMS1L, BRSK2, BRWD1, BRWD3, BSCL2, BST2, BTK, C12orf43, C17orf107, C18orf32, C1QTNF6, C1RL, C1orf115, C1orf21, C1orf210, C1orf74, C21orf58, C2CD4C, C6orf120, C6orf132, C6orf163, C8orf33, C9orf85, CA11, CA12, CABLES1, CABLES2, CABYR, CACHD1, CACNA1B, CACNA2D2, CACNA2D3, CACNG7, CACNG8, CADM2, CADM4, CALB1, CALD1, CALN1, CAMK1, CAMKK1, CAPG, CAPN12, CAPN2, CAPN6, CARMIL2, CASP3, CAVIN4, CBR4, CBX6, CBY1, CCDC141, CCDC163, CCDC167, CCDC169, CCDC177, CCDC25, CCDC60, CCDC69, CCDC71, CCDC8, CCDC88A, CCDC88C, CCDC92, CCN1, CCN2, CCND1, CCNE1, CCNJ, CCNJL, CCP110, CCZ1, CCZ1B, CD200, CD99L2, CDC42BPA, CDC42EP3, CDC50A, CDC50B, CDCA7, CDH1, CDH3, CDHR1, CDK10, CDK16, CDK5R1, CDK6, CDK9, CDKN2C, CDR2, CELF5, CELSR2, CENPB, CENPE, CENPF, CENPV, CEP135, CEP152, CEP72, CEP85L, CERS4, CES2, CFAP251, CFAP36, CFAP46, CFAP68, CHAC1, CHAF1B, CHAMP1, CHD2, CHKA, CHMP1B, CHMP6, CHODL, CHORDC1, CHRAC1, CHST11, CHST4, CIART, CILP2, CIRBP, CITED2, CKS2, CLBA1, CLCN4, CLCN5, CLCNKA, CLCNKB, CLDN11, CLDN15, CLDN3, CLDN4, CLDN7, CLK1, CLK4, CLOCK, CLVS2, CNIH2, CNKSR3, CNOT9, CNP, CNTLN, CNTNAP1, CNTRL, COA7, COG1, COL13A1, COL16A1, COL1A1, COL1A2, COL22A1, COL23A1, COL4A1, COL4A2, COL5A1, COL9A2, COL9A3, COLEC12, COLGALT2, COX16, COX18, CPD, CPE, CPEB2, CPT1C, CR1L, CRB3, CREB3L2, CREBRF, CRLF1, CRMP1, CRTC3, CSF1, CSPG4, CSRP1, CST1, CSTF1, CTC1, CTPS2, CTTNBP2NL, CUZD1, CYB5A, CYB5R2, CYFIP2, CYP1B1, DAB1, DACH1, DAPK3, DCHS1, DCLK1, DDAH1, DDHD1, DDX28, DDX42, DENND2C, DENND4A, DENND6A, DENND6B, DEXI, DGKE, DGKH, DHPS, DHRS1, DHRS7, DHRS7B, DHRSX, DIAPH3, DIP2B, DIPK1B, DIS3L, DISC1, DMAC2L, DMKN, DMPK, DNAAF11, DNAAF9, DNAJB9, DNAJC18, DNAJC3, DNAJC30, DNAJC5, DOCK9, DOLK, DORIP1, DPY19L1, DPYSL4, DRC4, DRC8, DSCAM, DST, DTD2, DUSP3, DUSP4, DUSP6, DYNC2H1, DYSF, E2F1, EBP, ECSIT, EDA, EEA1, EEF1D, EEIG2, EFHD2, EFNB1, EGFLAM, EGLN3, EHHADH, EID1, EID2, EIF1B, EIF2A, EIF2S3B, EIF4A2, EIF4E3, ELAPOR2, ELAVL4, ELF3, ELK4, ELOVL4, ELP5, EMILIN1, EMILIN2, EMILIN3, ENC1, ENGASE, ENPEP, ENSA, ENTPD1, ENTPD2, ENTPD5, ENTREP1, EPB41L3, EPCAM, ERAP1, ERBB4, ERI1, ERMAP, ERRFI1, ESD, ESPN, ESRP1, ETHE1, ETNK1, ETS1, ETS2, EXO5, EXOC7, EXOG, F2RL1, FADD, FAF1, FAHD1, FAM110B, FAM124B, FAM131B, FAM135B, FAM13A, FAM149A, FAM20A, FAM20B, FAM20C, FAM241B, FAM43A, FAM78B, FAM89A, FAN1, FAT3, FBRS, FBXO25, FBXO41, FBXO43, FER, FGD4, FGF12, FGFBP3, FHDC1, FHIP1A, FHOD3, FIGN, FITM2, FLCN, FLVCR1, FLYWCH1, FMNL1, FN1, FN3K, FNDC4, FOLR1, FOXI1, FOXJ2, FOXK1, FOXN3, FOXO3B, FOXRED1, FPGT, FRRS1, FUCA1, FUT1, FUT2, FUT4, FXYD6, FZD6, G6PC3, GABRA5, GAL3ST3, GALNT10, GALNT14, GALNT3, GAN, GARRE1, GATA4, GATM, GDAP1, GDF3, GDNF, GDPD1, GDPD3, GEMIN4, GFM1, GGT1, GHDC, GID4, GINS2, GIPC3, GJA4, GLB1L2, GLDC, GLMN, GLRX, GLRX2, GLT1D1, GMEB1, GMPR, GNG5, GNRH1, GOLPH3L, GOSR2, GPATCH1, GPATCH2L, GPATCH8, GPCPD1, GPHN, GPR151, GPR27, GPR3, GPR39, GPRASP2, GPRC5C, GPSM2, GRAMD2B, GREB1, GRHL2, GRID2, GRIK5, GRPR, GSDMB, GSDMD, GSTA4, GSTO2, GSTT2B, GTF2H2, GUCA1A, GYG2, GZF1, H1-2, H3-3B, H6PD, HACD1, HACL2, HCFC1, HDAC4, HDAC5, HDDC2, HDHD3, HECTD2, HELB, HEMK2, HEPH, HERPUD1, HID1, HIF3A, HLA-A, HLA-B, HLA-DPB1, HLA-DQB1, HLA-DRB1, HNF4A, HNRNPAB, HOMER3, HP1BP3, HPRT1, HPS3, HS1BP3, HS3ST3A1, HS3ST3B1, HSD11B2, HSD3B7, HSP90AA1, HSPA8, HSPB1, HSPB8, HTATIP2, HTR1E, HYAL3, HYPK, IAH1, ICA1, ID2, IDH2, IER5, IFFO2, IFI27L1, IFITM2, IFITM3, IFT38, IFT54, IFT57, IFT70A, IFT74, IFT88, IGDCC3, IGDCC4, IGHMBP2, IKBIP, IL11, IL17RD, IL18BP, IL18R1, IL6ST, INA, ING1, ING5, INTS13, INTS14, INTS15, INTS6L, INTS9, INTU, IPO7, IQCC, IRGQ, ITGA4, ITIH5, ITLN2, IVNS1ABP, IWS1, JAK2, JAZF1, JCAD, JMJD4, JRK, KANTR, KAZN, KCNC4, KCND1, KCNH5, KCNJ12, KCNJ5, KCNQ3, KCNV1, KCTD15, KCTD17, KCTD18, KCTD21, KDF1, KDM1B, KDM7A, KIAA0040, KIAA0930, KIAA1958, KIF17, KIF18B, KIF20A, KIF24, KIF3A, KIF5A, KLC1, KLF6, KLHL20, KLHL22, KLHL26, KLHL4, KLHL6, KLKB1, KMT2B, KRABD3, KTN1, KYAT3, L1CAM, LAD1, LAMA1, LAMA2, LAMB1, LAMC2, LAMP3, LAMTOR4, LCAT, LCP1, LDLR, LDLRAD4, LGALS1, LGALS12, LGALS8, LIF, LIN7B, LIX1L, LMX1B, LNP1, LOX, LOXL1, LOXL2, LOXL3, LRATD1, LRATD2, LRIG3, LRP6, LRRC17, LRRC41, LRRC58, LRRC75A, LRRC8D, LRRC8E, LRRCC1, LRRN1, LRRN2, LRRN4, LYNX1, LYPD6, LZTS3, MAD2L1BP, MAGEE1, MAGEL2, MAGI3, MALT1, MAN2A2, MANBA, MAP10, MAP2K3, MAP3K8, MAPK7, MARCHF2, MARVELD3, MBOAT1, MCC, MCF2L, MCM2, MCM4, MCM6, MECR, MED13L, MED28, MED8, MEIS3, MFGE8, MFSD2A, MFSD6L, MGAT3, MGAT4A, MGAT5B, MGMT, MICA, MICAL1, MID1, MIF4GD, MIIP, MIPOL1, MLLT11, MLXIPL, MMACHC, MMP11, MMP17, MOB3B, MOBP, MOCS3, MORF4L2, MPI, MPP3, MPZL3, MREG, MRM2, MRPL48, MRPL52, MRPS15, MRPS17, MRPS5, MRS2, MRTFB, MSANTD4, MSL2, MSMO1, MSS51, MST1R, MSTO1, MTFMT, MTMR6, MTSS1, MUL1, MVB12B, MYCT1, MYLK3, MYO3A, MYO5C, MYO6, MYO9A, MYOF, N4BP3, NAA40, NAP1L3, NAPRT, NATD1, NAXE, NBPF3, NCAM1, NCAPG, NCBP2AS2, NCR1, NCS1, NDN, NDUFA13, NDUFA6, NDUFAF5, NDUFB6, NEIL1, NES, NEURL1B, NF1, NFE2L3, NFIB, NFIL3, NFKB2, NIBAN1, NINJ1, NKAIN1, NLGN4X, NLGN4Y, NLRP2, NLRX1, NMRK1, NNAT, NOL3, NOL6, NOL7, NOMO3, NOTUM, NPC1, NPC2, NPDC1, NPR1, NPTXR, NPY1R, NR0B1, NR1D2, NR2C2, NRAS, NRBP2, NRCAM, NREP, NSG1, NSUN4, NT5C, NT5C3B, NTS, NUCB2, NUDT18, NUFIP2, NUP210, NYAP1, OCIAD2, ODAD2, OLFM1, OLFML2A, OPLAH, OPTN, ORAI2, ORMDL1, OSBP2, OSBPL10, OSBPL6, OSCP1, OTUD6B, OVCH2, OVGP1, OXSR1, P2RX4, PABPC4L, PACSIN1, PAG1, PALB2, PALM, PAOX, PAPLN, PAQR4, PARD6G, PARS2, PBX3, PCDH10, PCDH11X, PCDH11Y, PCDH18, PCDH7, PCDHB16, PCDHB2, PCDHGA11, PCDHGB4, PCDHGB6, PCDHGB7, PCF11, PCGF3, PCGF5, PCOLCE2, PDCD6IP, PDE2A, PDE6B, PDGFC, PDGFRB, PDK2, PDLIM1, PDPN, PDPR, PDRG1, PDXDC1, PDZK1, PEBP1, PELI3, PEX11A, PEX19, PEX6, PFKFB3, PFKM, PGAP4, PGM2, PHACTR2, PHF10, PHF14, PHKA1, PIBF1, PICK1, PIGA, PIGH, PIGM, PIGN, PIGX, PIK3CB, PIKFYVE, PILRB, PIM2, PIP5K1B, PIPOX, PITPNA, PKN3, PLAAT3, PLAAT5, PLAG1, PLAGL1, PLAUR, PLCB1, PLCE1, PLCXD1, PLCXD3, PLEKHG3, PLEKHG5, PLEKHM2, PLK3, PLP2, PLPP1, PLPP6, PLXNA4, PLXND1, PMEL, PMEPA1, PMM1, PMP22, PMS2, PMVK, PNMA8A, PNPLA4, PNPLA6, POC5, POLA2, POLB, POLG2, POLK, POLR1A, POLR1G, POLR3H, POMGNT2, POU5F1, PPIF, PPL, PPP1R10, PPP1R15B, PPP1R16B, PPP1R3D, PPP1R3F, PPP2R2C, PPP2R3B, PRAG1, PRDM1, PRDM10, PRDM4, PREX2, PRICKLE3, PRKAB2, PRKD1, PRKD3, PRKG1, PRMT6, PRMT7, PROKR1, PROM1, PRR36, PRRT1B, PRSS12, PRSS2, PRSS23, PRX, PSEN2, PSIP1, PSKH1, PSMA2, PSTPIP2, PTPRZ1, PTRHD1, PUDP, PWP2, PXK, PXMP4, PYCR2, PYGL, PYROXD1, QPCT, QPRT, QRSL1, RAB17, RAB26, RAB29, RAB31, RAB39B, RAB3B, RABGGTB, RAD9A, RAP2B, RAPGEF3, RARB, RASGRP1, RASL10B, RASSF2, RASSF9, RBBP9, RBL1, RBM11, RBM12, RBM15, RBM3, RBM33, RBM5, RBP5, RCBTB2, RCC1, RCOR3, RDX, RESF1, RFPL2, RFX3, RFX5, RGPD8, RGS9, RHOB, RHOBTB2, RHOD, RILPL2, RIMS2, RIN2, RIOK3, RIOX1, RIOX2, RMND5B, RND3, RNF141, RNF144A, RNF157, RNF213, RNF217, RNF25, RNF8, RNFT2, RNPEP, ROGDI, RPL12, RPL13, RPL13A, RPL17, RPL18A, RPL21, RPL22L1, RPL23, RPL27, RPL36, RPL9, RPLP1, RPRM, RPS12, RPS13, RPS15A, RPS19, RPS2, RPS21, RPS24, RPS27, RPS27A, RPS28, RPS29, RPS6, RPS6KA2, RPS6KA3, RPS7, RPS8, RRBP1, RRN3, RSPO4, RSRC2, RSRP1, RTF1, RTL10, RTL5, RTL6, RTL8B, RUMY4, RUNDC1, RUSC2, RWDD2A, RYR2, S100A11, S100A13, S100A14, S100A16, SACM1L, SACS, SALL2, SAMD10, SAMD14, SAMD3, SAYSD1, SCAF8, SCARA3, SCCPDH, SCN8A, SCNN1A, SCRN3, SCYL3, SDC1, SDC3, SDCCAG8, SEC22A, SELENBP1, SELENOI, SELENOP, SELENOV, SEMA3A, SEMA4D, SEMA6A, SEMA6B, SEPHS2, SEPTIN3, SEPTIN8, SERHL2, SERINC3, SERPINB6, SERTAD2, SESN2, SETBP1, SEZ6, SFRP1, SFRP2, SFT2D2, SFT2D3, SFXN2, SGCB, SGSM3, SGTB, SH3BP4, SHC2, SHFL, SHISA9, SHMT1, SHROOM4, SIX3, SIX4, SIX5, SKAP2, SLC15A4, SLC16A13, SLC16A9, SLC1A4, SLC1A5, SLC22A5, SLC25A34, SLC25A6, SLC29A3, SLC29A4, SLC2A13, SLC2A3, SLC2A4, SLC2A8, SLC35A3, SLC35E3, SLC35F2, SLC36A2, SLC37A1, SLC44A5, SLC46A1, SLC47A1, SLC48A1, SLC5A9, SLC60A2, SLC6A8, SLC7A11, SLC7A2, SLC7A7, SLC7A8, SLC8B1, SLC9A5, SLC9B2, SLIT2, SMAD1, SMAD2, SMAD3, SMAD6, SMDT1, SMG8, SMG9, SMIM10L2B, SMIM12, SMIM14, SMIM3, SMOX, SMPDL3B, SMYD2, SNAI1, SNAPC1, SNAPC2, SNN, SNX10, SNX22, SNX25, SNX3, SOCS5, SOCS7, SOX5, SP8, SPAG1, SPAG16, SPARCL1, SPART, SPEG, SPINK5, SPMIP5, SPOCK1, SPRED3, SPTBN2, SRGAP1, SRSF3, SRSF8, SSTR2, ST14, ST6GAL2, ST8SIA2, STAT1, STC2, STEAP1B, STIL, STK10, STK17B, STMN2, STMN3, STON2, STOX2, STRA6, STRADB, STX18, STX1A, STX1B, STXBP4, STXBP5, SUCLA2, SULT4A1, SUN2, SUPT3H, SUSD1, SUSD6, SVIP, SYAP1, SYDE2, SYNDIG1L, SYNE2, SYNJ2, SYNM, SYT11, TACC2, TAF1B, TAF1D, TAF4B, TANC1, TANC2, TAOK1, TASOR, TBC1D13, TBC1D8, TBKBP1, TBX19, TBXT, TCAIM, TCAP, TCF7L2, TCTN1, TEAD1, TENT5B, TES, TEX101, TGS1, THAP2, THBD, THEM4, THG1L, THOC1, TIAM2, TIGD2, TIMM10B, TIRAP, TKT, TLCD3A, TLCD4, TLCD5, TM2D1, TM7SF2, TMBIM1, TMCC3, TMEM121B, TMEM125, TMEM127, TMEM129, TMEM132B, TMEM138, TMEM14A, TMEM177, TMEM185A, TMEM200B, TMEM231, TMEM234, TMEM268, TMEM45A, TMEM51, TMEM81, TMOD1, TMPRSS2, TMSB15A, TMSB15B, TMTC4, TNFAIP2, TNFRSF10B, TNFRSF25, TNIK, TNKS, TNNI3, TNS3, TOMM40L, TOMM7, TOP3B, TOR1AIP1, TOX, TP53, TPCN2, TPM1, TRABD2B, TRAF3, TRAFD1, TRAPPC14, TRAPPC5, TRAPPC8, TRDN, TRIB1, TRIM17, TRIM24, TRIM58, TRIM6, TRIP10, TRPC1, TRPS1, TRPV2, TSC22D3, TSEN2, TSPAN2, TSPOAP1, TSPYL1, TSPYL4, TSPYL5, TTBK2, TTC32, TTC8, TTN, TTYH2, TUB, TUBB2B, TUBB4A, TUBGCP5, TULP1, TVP23A, TVP23C, TWNK, TXNDC16, TXNRD3, TYW2, UACA, UBA1, UBE2J1, UBL3, UBLCP1, UBOX5, UCP2, UGT8, UHMK1, UHRF1, UIMC1, UMODL1, UNC119B, UNC13D, UNC5B, URB2, URGCP, USHBP1, USP2, USP30, USP31, UTP15, UTP3, VDAC2, VENTX, VEZF1, VEZT, VIPR2, WNK2, WNT4, WWC2, WWOX, XPA, XPNPEP3, XRCC2, YBX3, YIF1B, YJEFN3, YPEL1, YPEL2, ZAP70, ZBED1, ZBED11, ZBED3, ZBTB43, ZC3H6, ZC3HAV1, ZCCHC12, ZDHHC11, ZDHHC24, ZFHX2, ZFP3, ZFP30, ZFP42, ZFP69B, ZFY, ZHX2, ZIK1, ZMYND11, ZNF107, ZNF121, ZNF138, ZNF181, ZNF200, ZNF208, ZNF219, ZNF229, ZNF239, ZNF253, ZNF257, ZNF266, ZNF287, ZNF30, ZNF354C, ZNF362, ZNF423, ZNF44, ZNF440, ZNF500, ZNF511, ZNF512, ZNF516, ZNF517, ZNF554, ZNF559, ZNF568, ZNF577, ZNF578, ZNF584, ZNF595, ZNF596, ZNF599, ZNF605, ZNF619, ZNF620, ZNF630, ZNF654, ZNF672, ZNF697, ZNF70, ZNF736, ZNF738, ZNF746, ZNF747, ZNF768, ZNF773, ZNF775, ZNF777, ZNF778, ZNF783, ZNF786, ZNF79, ZNF8, ZNF800, ZNF836, ZNF844, ZNF850, ZNF853, ZNF875, ZNG1A, ZRANB3, ZRSR2, ZSCAN12, ZSCAN16, ZSCAN18, ZSCAN25, ZSCAN30, ZSCAN32
Column: Table7.xlsx-Common-DEGs-DE-Unnamed_1
Caption: Click here for additional data file

Genes (68): ACOT9, ADGRG2, AKAP17A, AP1S2, ARSD, ASMTL, ATRX, BEX1, BGN, BRWD3, BTK, CAPN6, CD99L2, CDK16, CLCN4, CLCN5, CTPS2, DHRSX, EBP, EDA, EFNB1, GPRASP2, GRPR, GYG2, HCFC1, HEPH, HPRT1, INTS6L, KANTR, KCND1, KLHL4, L1CAM, MAGEE1, MID1, MORF4L2, NAP1L3, NLGN4X, NR0B1, PCDH11X, PHKA1, PIGA, PIM2, PLCXD1, PLP2, PNPLA4, PPP1R3F, PPP2R3B, PRICKLE3, PUDP, RAB39B, RBM3, RPS6KA3, RTL5, RTL8B, SHROOM4, SLC25A6, SLC6A8, SMIM10L2B, SYAP1, TMEM185A, TMSB15A, TMSB15C, TSC22D3, UBA1, ZBED1, ZCCHC12, ZNF630, ZRSR2
Column: Table7.xlsx-X-Linked_DEGS-DE-Table_S7
Caption: Click here for additional data file

Genes (295): ALX3, ARGFX, ASCL1, BARHL2, BARX1, BARX2, BATF, BATF3, BSX, CDX1, CDX2, CDX4, CEBPA, CEBPD, CEBPE, CENPB, CREB1, CREB3L4, CUX1, CUX2, DLX5, DLX6, DMRT3, DMRTA2, DMRTC2, DPRX, DRGX, DUXA, E2F1, E2F2, E2F4, EBF1, EBF3, EGR1, EGR3, EGR4, ELF2, ELF4, ELF5, ELK1, ELK3, ELK4, EMX1, EMX2, EN1, EN2, ERG, ESX1, ETS1, ETS2, ETV4, ETV6, EVX1, EVX2, FERD3L, FEV, FOXA1, FOXA3, FOXB1, FOXC1, FOXC2, FOXD1, FOXD2, FOXF2, FOXG1, FOXH1, FOXI1, FOXK1, FOXK2, FOXL1, FOXO3, FOXO4, FOXO6, FOXP1, FOXP2, FOXP3, GABPA, GATA1, GATA2, GATA3, GATA4, GATA5, GATA6, GBX1, GBX2, GCM1, GCM2, GLI2, GLI3, GLIS2, GLIS3, GMEB2, GSC, GSC2, GSX1, GSX2, HES1, HES2, HESX1, HEY1, HINFP, HLTF, HMBOX1, HOXA1, HOXA10, HOXA13, HOXA2, HOXA4, HOXA5, HOXA6, HOXA7, HOXA9, HOXB13, HOXB2, HOXB3, HOXB4, HOXB5, HOXB6, HOXB7, HOXB8, HOXB9, HOXC10, HOXC11, HOXC12, HOXC4, HOXC8, HOXC9, HOXD10, HOXD11, HOXD12, HOXD13, HOXD3, HOXD4, HOXD8, HOXD9, INSM1, IRF2, IRF6, IRF7, ISX, JUN, KLF10, KLF11, KLF13, KLF14, KLF15, KLF16, KLF2, KLF3, KLF5, KLF6, KLF9, LBX1, LBX2, LHX1, LHX2, LHX5, LHX6, LHX9, LIN54, LMX1A, LMX1B, MAFG, MAZ, MEF2A, MEF2C, MEIS3, MEOX1, MEOX2, MIXL1, MNX1, MSANTD3, MSGN1, MSX1, MSX2, MYBL1, MYCN, MYF6, NFAT5, NFATC1, NFATC2, NFATC3, NFIC, NFIX, NHLH1, NHLH2, NKX6-1, NKX6-2, NKX6-3, NOTO, NR1I3, NR2C2, NR3C2, NR4A1, NR5A1, NRF1, OLIG2, OLIG3, ONECUT2, ONECUT3, OTX1, OTX2, PAX4, PBX1, PBX2, PBX3, PDX1, PHOX2A, PITX1, PITX2, PITX3, PLAG1, PLAGL2, POU2F1, POU2F2, POU2F3, POU3F1, POU3F2, POU3F3, POU3F4, POU4F1, POU5F1B, POU6F2, PRRX1, PRRX2, RAX, RAX2, REL, RELB, RFX4, RHOXF1, SHOX, SOX10, SOX13, SOX14, SOX15, SOX18, SOX2, SOX4, SOX8, SOX9, SP1, SP2, SP3, SP4, SP8, SP9, SPIB, SRY, STAT1, TBP, TBX3, TCF7, TCF7L2, TCFL5, TEAD1, TEAD3, TEAD4, TFAP2A, TFAP2B, TFAP2C, TFAP2E, TFAP4, TFCP2, TFDP1, THAP1, TLX2, UNCX, USF1, USF2, VAX1, VAX2, VDR, VENTX, VEZF1, VSX1, VSX2, YY1, ZBTB14, ZBTB18, ZBTB32, ZBTB33, ZBTB6, ZBTB7A, ZBTB7B, ZFP57, ZIC5, ZKSCAN5, ZNF148, ZNF24, ZNF384, ZNF410, ZNF652, ZNF682, ZNF740
Column: Table10.xlsx-ME48-Unnamed_1
Caption: Click here for additional data file

Genes (334): ALX3, ARGFX, ASCL1, BACH1, BARHL1, BARHL2, BARX2, BATF, BATF3, BHLHE23, BHLHE41, BSX, CDX1, CDX2, CDX4, CEBPA, CEBPD, CREB3, CREB3L1, CREB3L4, CTCFL, CUX1, CUX2, DBP, DLX5, DLX6, DMRTC2, DPRX, DRGX, DUXA, E2F1, E2F2, E2F4, E2F6, EGR1, EGR2, EGR4, EHF, ELF2, ELF3, ELF4, ELK1, ELK3, ELK4, EMX1, EMX2, EN1, EN2, ERF, ERG, ESX1, ETS1, ETS2, ETV2, ETV3, ETV5, EVX1, EVX2, FERD3L, FEV, FIGLA, FLI1, FOS, FOSL1, FOSL2, FOXA1, FOXA2, FOXA3, FOXB1, FOXC1, FOXC2, FOXD1, FOXD2, FOXE1, FOXF2, FOXG1, FOXH1, FOXI1, FOXK1, FOXK2, FOXL1, FOXO3, FOXO4, FOXO6, FOXP1, FOXP2, FOXP3, GATA1, GATA2, GATA3, GATA4, GATA5, GATA6, GBX1, GBX2, GCM2, GLI2, GLI3, GLIS2, GLIS3, GMEB2, GSX1, GSX2, HES1, HES2, HES5, HES6, HES7, HESX1, HEY1, HEY2, HIF1A, HINFP, HLTF, HMBOX1, HNF4A, HNF4G, HOXA1, HOXA10, HOXA13, HOXA2, HOXA4, HOXA5, HOXA6, HOXA7, HOXA9, HOXB13, HOXB2, HOXB3, HOXB4, HOXB5, HOXB6, HOXB7, HOXB8, HOXB9, HOXC10, HOXC11, HOXC12, HOXC13, HOXC4, HOXC8, HOXC9, HOXD10, HOXD11, HOXD12, HOXD3, HOXD4, HOXD8, HOXD9, INSM1, IRF2, IRF7, ISL2, ISX, JUN, JUNB, JUND, KLF10, KLF11, KLF14, KLF15, KLF16, KLF17, KLF2, KLF3, KLF4, KLF5, KLF6, KLF9, LBX1, LBX2, LEF1, LHX1, LHX2, LHX5, LHX6, LHX9, LIN54, LMX1A, LMX1B, MAFA, MAFG, MAFK, MAZ, MEF2A, MEF2B, MEF2C, MEF2D, MEOX1, MEOX2, MITF, MIXL1, MNX1, MSC, MSGN1, MSX1, MSX2, MYB, MYC, MYF6, MYOD1, NFAT5, NFATC1, NFATC2, NFATC3, NFATC4, NFE2L1, NFKB1, NFKB2, NHLH1, NHLH2, NKX6-1, NKX6-2, NKX6-3, NOTO, NR4A1, NR5A1, NR6A1, NRF1, ONECUT1, ONECUT2, ONECUT3, OSR2, PAX3, PBX2, PDX1, PHOX2A, PHOX2B, PLAG1, PLAGL2, POU1F1, POU2F1, POU2F2, POU2F3, POU3F1, POU3F2, POU3F3, POU3F4, POU4F1, POU5F1, POU5F1B, POU6F1, POU6F2, PRDM1, PROP1, PRRX1, PRRX2, RAX, RAX2, REST, RFX7, RORA, RORB, RORC, RREB1, SHOX, SIX1, SIX2, SOX10, SOX13, SOX14, SOX15, SOX2, SOX4, SOX8, SOX9, SP1, SP2, SP3, SP4, SP8, SP9, SRY, STAT1, STAT3, TBP, TBX15, TBX2, TCF4, TCF7L1, TCF7L2, TCFL5, TEAD2, TEAD3, TEF, TFAP2B, TFAP2C, TFAP2E, TFAP4, TFCP2, TFDP1, TGIF2LX, TGIF2LY, THAP1, THAP11, TLX2, TWIST1, UNCX, USF1, VAX1, VAX2, VDR, VEZF1, VSX1, VSX2, XBP1, YY2, ZBTB12, ZBTB14, ZBTB18, ZBTB26, ZBTB33, ZBTB6, ZBTB7A, ZBTB7C, ZFP57, ZIC1, ZIC3, ZIC4, ZIC5, ZKSCAN5, ZNF135, ZNF143, ZNF148, ZNF24, ZNF384, ZNF449, ZNF460, ZNF652, ZNF682, ZNF684, ZNF740, ZNF75D, ZSCAN4
Column: Table10.xlsx-ME20-Transcription_Factor_Name
Caption: Click here for additional data file

Genes (161): ALX3, ARGFX, ARNT2, ATF2, ATOH7, BACH2, BATF, BATF3, CUX2, DLX5, DLX6, DRGX, DUXA, E2F1, E2F2, E2F4, E2F6, EBF3, ELF2, ELF4, ELK1, ELK3, ELK4, EMX1, EMX2, EN1, EN2, EOMES, ERF, ERG, ESX1, ETS1, ETS2, ETV3, EVX1, EVX2, FEV, FIGLA, FLI1, FOS, FOSL1, FOXA2, FOXB1, FOXI1, GATA6, GBX1, GBX2, GFI1, GLIS2, GMEB2, GRHL1, GRHL2, GSX2, HAND2, HES1, HESX1, HINFP, HLTF, HOXA5, HOXA9, HOXB2, HOXB3, HOXB4, IRF5, ISX, JDP2, JUNB, JUND, KLF17, KLF3, KLF6, LBX2, LEF1, LHX2, LHX5, LHX9, MAF, MAFF, MEF2C, MITF, MIXL1, MSANTD3, MSGN1, MSX1, MSX2, MYC, MZF1, NEUROD1, NFAT5, NFATC1, NFATC3, NFATC4, NFE2, NFIB, NFIC, NHLH2, NOTO, NR1D1, NR1I2, NR2C2, NR4A1, NR4A2, NRF1, ONECUT3, PAX4, PDX1, POU3F1, POU3F2, PRRX1, PRRX2, RARA, RAX, RAX2, RORC, RUNX1, SCRT1, SCRT2, SHOX, SIX1, SNAI1, SNAI2, SNAI3, SOX12, SOX14, SOX8, SRY, TBR1, TBX1, TBX21, TCF4, TCF7L1, TCFL5, TEAD1, TEAD4, TFAP2B, TFAP2C, TFAP2E, TFCP2, TFDP1, TFE3, TFEB, TFEC, TLX2, TWIST1, UNCX, VAX2, VEZF1, VSX1, VSX2, YY2, ZBED1, ZBTB14, ZBTB6, ZBTB7A, ZBTB7C, ZEB1, ZFP57, ZNF282, ZNF341, ZNF652, ZNF684
Column: Table10.xlsx-ME44-Transcription_Factor_Name
Caption: Click here for additional data file

Genes (284): ALX3, ARGFX, ATF4, ATOH7, BARHL1, BARHL2, BARX1, BARX2, BHLHE22, BHLHE23, BSX, CDX1, CDX2, CDX4, CTCFL, CUX1, CUX2, DLX5, DLX6, DMRT3, DMRTA2, DMRTC2, DRGX, DUX4, DUXA, E2F1, E2F2, E2F4, E2F6, EBF1, EGR1, EGR2, EHF, ELF1, ELF2, ELF4, ELF5, ELK1, ELK3, ELK4, EMX1, EMX2, EN1, EN2, EOMES, ERF, ERG, ESR2, ESX1, ETS1, ETS2, ETV3, ETV5, ETV6, EVX1, EVX2, FEV, FIGLA, FLI1, FOXB1, FOXC1, FOXC2, FOXD2, FOXE1, FOXH1, FOXL1, FOXO4, GATA1, GATA2, GATA3, GATA4, GATA5, GATA6, GBX1, GBX2, GCM1, GCM2, GFI1, GRHL1, GSC, GSC2, GSX1, GSX2, HAND2, HES1, HES2, HESX1, HEY1, HIC2, HINFP, HLF, HMBOX1, HOXA1, HOXA10, HOXA13, HOXA2, HOXA4, HOXA5, HOXA6, HOXA7, HOXA9, HOXB13, HOXB2, HOXB3, HOXB4, HOXB5, HOXB6, HOXB7, HOXB8, HOXB9, HOXC10, HOXC4, HOXC8, HOXC9, HOXD11, HOXD13, HOXD3, HOXD4, HOXD8, HOXD9, IKZF1, IRF1, IRF7, ISL2, ISX, JUN, KLF11, KLF14, KLF15, KLF16, KLF2, KLF3, KLF4, KLF5, KLF6, KLF9, LBX1, LBX2, LHX1, LHX2, LHX5, LHX6, LHX9, LIN54, LMX1A, LMX1B, MAF, MAFA, MAFF, MEF2C, MEIS2, MEOX1, MEOX2, MIXL1, MNX1, MSC, MSGN1, MSX1, MSX2, MXI1, MYCN, MYF6, NEUROD1, NEUROD2, NEUROG1, NEUROG2, NFIL3, NFKB1, NFKB2, NFYB, NHLH2, NKX2-3, NKX2-8, NKX6-1, NKX6-2, NKX6-3, NOTO, NR5A1, NR6A1, NRF1, OLIG1, OLIG2, OLIG3, OSR1, OTX1, PAX3, PAX4, PAX7, PBX2, PDX1, PHOX2A, PITX2, PLAGL2, POU1F1, POU2F1, POU2F2, POU2F3, POU3F1, POU3F2, POU3F3, POU3F4, POU4F1, POU4F3, POU5F1, POU5F1B, POU6F1, POU6F2, PRDM4, PRRX1, PRRX2, RAX, RAX2, REL, RELA, RFX1, RFX2, RFX4, RFX5, RHOXF1, RORA, RUNX1, SCRT1, SCRT2, SHOX, SMAD3, SMAD5, SNAI3, SOX13, SOX14, SOX15, SOX18, SOX2, SOX4, SOX8, SOX9, SP1, SP2, SP3, SP4, SP8, SP9, SPDEF, SPI1, SRY, STAT1, TBP, TBR1, TBX2, TBX4, TBX5, TCF7, TCF7L2, TCFL5, TEAD4, TFAP2A, TFAP2B, TFAP2C, TFAP2E, TFAP4, TFCP2, TFDP1, TFEB, TLX2, TWIST1, UNCX, USF1, USF2, VAX1, VAX2, VENTX, VSX1, VSX2, YY2, ZBTB14, ZBTB18, ZBTB32, ZBTB33, ZBTB7A, ZFP57, ZIC3, ZIC4, ZNF460, ZNF652, ZSCAN4
Column: Table10.xlsx-ME58-Transcription_Factor_Name
Caption: Click here for additional data file

Genes (90): BACH2, BARHL1, BARX2, CLOCK, CUX1, CUX2, DMRT3, DMRTA2, DMRTC2, DPRX, ELF4, ELF5, ELK1, ELK3, ELK4, ERF, ERG, ESRRB, ETS1, ETS2, ETV2, ETV3, ETV5, ETV6, FEV, FLI1, FOXH1, GCM1, GFI1, GMEB2, HES1, HES2, HES6, HEY1, HLTF, HMBOX1, HOXB9, HOXC11, HOXD12, HOXD9, IRF7, MAX, MEF2A, MEF2C, MEIS2, MEIS3, MLX, MLXIPL, MNT, MSC, MTF1, MYBL1, NEUROG2, NFAT5, NFATC1, NFATC3, NFATC4, NKX2-5, NR4A2, OVOL1, PBX1, POU4F2, RFX5, RORB, RORC, RUNX3, SIX1, SNAI2, SOHLH2, SOX10, SOX12, SPIB, TBX20, TCF7L1, TCF7L2, TFEB, THAP11, VENTX, ZBTB18, ZBTB26, ZBTB32, ZBTB33, ZBTB7B, ZBTB7C, ZFP57, ZNF140, ZNF282, ZNF354C, ZNF410, ZSCAN29
Column: Table10.xlsx-ME63-Transcription_Factor_Name
Caption: Click here for additional data file

Genes (143): ALX3, ARGFX, ASCL1, ATOH7, BACH1, BARX1, BSX, CDX4, CLOCK, CTCFL, CUX2, DLX5, DLX6, DMRT3, DMRTC2, DRGX, DUX4, DUXA, E2F2, E2F4, EBF1, EBF3, ELF2, ELF4, ELK4, EMX1, EN1, EN2, EOMES, ESX1, ETV4, ETV6, EVX2, FERD3L, FOXA2, FOXA3, FOXC1, FOXE1, FOXK1, FOXK2, FOXL1, FOXO4, FOXO6, FOXP2, GABPA, GBX1, GBX2, GCM2, GLIS2, HESX1, HINFP, HNF4A, HNF4G, HOXA10, HOXA13, HOXA6, HOXA7, HOXB13, HOXB2, HOXB3, HOXB7, HOXD13, HOXD9, IKZF1, INSM1, ISL2, ISX, KLF10, KLF11, KLF16, KLF2, KLF4, LBX2, LHX1, LHX2, LHX5, LHX9, MAFF, MAFG, MAFK, MAZ, MIXL1, MSC, MSX1, MSX2, MYBL1, MYF6, NFE2L1, NHLH1, NKX2-8, NOTO, NR2C1, NR2F1, NR4A1, NR4A2, OVOL1, OVOL2, PAX4, PHOX2A, PHOX2B, POU4F3, POU6F2, PROP1, PRRX1, PRRX2, RAX, RAX2, RBPJ, REL, RELA, RELB, RXRG, SHOX, SOX12, SP8, SPIB, TBX19, TBX20, TBX4, TBX6, TEAD1, TFAP4, TFEB, THAP1, TLX2, TWIST1, UNCX, VENTX, VEZF1, VSX1, VSX2, ZBTB18, ZBTB33, ZBTB7A, ZBTB7B, ZBTB7C, ZKSCAN5, ZNF136, ZNF148, ZNF341, ZNF410, ZNF652, ZSCAN29
Column: Table10.xlsx-ME103-Transcription_Factor_Name
Caption: Click here for additional data file

Genes (125): BARHL1, BARX2, BCL6, BHLHE22, CEBPB, CEBPE, CEBPG, CTCFL, CUX1, CUX2, DBP, DPRX, EBF1, EGR1, ELF1, ELF3, ELF5, ERG, ESRRB, ETV1, ETV3, ETV4, FIGLA, FOXA1, FOXA2, FOXK1, FOXP2, GABPA, GLIS2, GMEB2, GSC, GSC2, HIF1A, HINFP, HMBOX1, HOXA9, HOXB9, HOXC10, HOXC13, HOXC9, HOXD10, IKZF1, IRF1, IRF2, IRF4, IRF6, IRF7, IRF8, IRF9, KLF10, KLF3, KLF4, LIN54, MAFK, MEF2A, MEF2B, MEF2C, MEF2D, MSANTD3, NEUROD1, NHLH1, NKX2-3, NR1I3, NR4A2, NRF1, OLIG1, ONECUT2, OSR2, OTX1, OTX2, PBX3, PHOX2A, PITX1, PITX2, PITX3, PKNOX1, PLAGL2, PRDM1, PROX1, RELA, REST, RFX4, RHOXF1, RORA, RORB, RORC, SCRT1, SCRT2, SIX2, SNAI1, SNAI2, SNAI3, SOX12, SPI1, SPIB, SPIC, STAT1, STAT3, TCF3, TCF4, TEAD2, TEAD3, TEAD4, TFAP2B, TFAP2C, TFAP2E, TFE3, THAP11, THRB, YY1, YY2, ZBTB12, ZEB1, ZFP57, ZIC5, ZKSCAN5, ZNF135, ZNF148, ZNF263, ZNF384, ZNF449, ZNF460, ZNF652, ZNF682, ZNF75D
Column: Table10.xlsx-ME65-Transcription_Factor_Name
Caption: Click here for additional data file

Genes (189): ALX3, ARGFX, ATF2, BARX1, BARX2, BATF, BATF3, BSX, CENPB, CLOCK, CREB1, CTCFL, CUX1, DLX5, DLX6, DMRT3, DMRTA2, DMRTC2, DPRX, DRGX, DUX4, DUXA, E2F6, E2F7, EBF1, EBF3, EGR1, EGR4, ELF1, ELF2, ELF4, ELF5, ELK1, ELK3, ELK4, EMX1, EMX2, EN1, EN2, ERF, ERG, ESX1, ETS1, ETS2, ETV3, ETV5, ETV6, EVX1, EVX2, FEV, FIGLA, FLI1, FOS, FOSL2, FOXB1, GABPA, GATA2, GATA3, GATA5, GBX1, GBX2, GLIS1, GLIS2, GSX1, HESX1, HIC2, HMBOX1, HOXA1, HOXA2, HOXA5, HOXA6, HOXA9, HOXB2, HOXB3, HOXB4, HOXB5, HOXB6, HOXC8, HOXD3, INSM1, IRF1, IRF2, ISL2, ISX, JUN, JUND, KLF10, KLF14, KLF15, KLF16, KLF5, KLF6, LBX1, LBX2, LHX1, LHX2, LHX5, LHX6, LHX9, LMX1A, LMX1B, MAZ, MEOX1, MEOX2, MIXL1, MNX1, MSC, MSX1, MSX2, MTF1, MYCN, MYF5, MYF6, MYOD1, NEUROD2, NFIB, NFIX, NFKB1, NFKB2, NHLH1, NHLH2, NKX6-1, NKX6-2, NOTO, NR2C2, NRF1, OLIG3, ONECUT2, PAX4, PAX9, PDX1, PHOX2A, PLAGL2, POU2F1, POU3F1, POU3F2, POU3F4, POU5F1, POU6F1, PRRX1, PRRX2, RAX, RAX2, REL, RELA, RELB, RHOXF1, RORB, RUNX1, RUNX2, RUNX3, SHOX, SNAI1, SNAI2, SOX14, SOX18, SP2, SP3, SP8, SP9, TBP, TBR1, TBX4, TCFL5, TFAP2B, TFAP2E, TLX2, TWIST1, UNCX, USF2, VAX1, VAX2, VDR, VEZF1, VSX1, VSX2, YY1, YY2, ZBTB7A, ZFP42, ZIC1, ZIC4, ZIC5, ZKSCAN1, ZKSCAN5, ZNF148, ZNF263, ZNF682, ZSCAN4
Column: Table10.xlsx-ME93-Transcription_Factor_Name
Caption: Click here for additional data file

Genes (147): ALX3, BACH2, BARX2, BCL6B, CDX4, DMRT3, DMRTA2, DMRTC2, DUXA, EGR3, EHF, ELF1, ELF3, ELF5, EMX1, EOMES, ETV1, EVX1, EVX2, FOXA1, FOXA2, FOXA3, FOXB1, FOXC1, FOXD1, FOXF2, FOXG1, FOXI1, FOXK1, FOXK2, FOXL1, FOXO4, FOXO6, FOXP1, FOXP2, GABPA, GSX1, GSX2, HMBOX1, HNF4A, HNF4G, HOXA1, HOXA10, HOXA13, HOXA2, HOXA4, HOXA5, HOXA6, HOXB13, HOXB2, HOXB3, HOXB4, HOXB5, HOXB6, HOXB7, HOXC12, HOXC13, HOXC4, HOXC8, HOXD11, HOXD13, HOXD3, HOXD4, HOXD8, HOXD9, HSF2, IKZF1, IRF1, IRF6, JUN, KLF4, KLF9, LBX1, LHX5, LHX6, LIN54, LMX1A, MAFF, MAFG, MEF2A, MEF2C, MEOX1, MEOX2, MGA, MNX1, NEUROG1, NEUROG2, NFAT5, NFATC1, NFATC3, NFATC4, NFE2, NFYB, NHLH1, NHLH2, NKX6-1, NKX6-2, NKX6-3, NOTO, NR5A1, NR6A1, NRF1, OVOL1, OVOL2, PAX5, PDX1, PHOX2A, PLAGL2, POU1F1, POU2F1, POU3F1, POU3F2, POU3F3, POU3F4, POU5F1B, POU6F2, PROP1, RHOXF1, RUNX1, RUNX3, SOX2, SOX9, SP8, SP9, SREBF1, SREBF2, TBX21, TBX3, TBX4, TBX5, TBX6, TCF4, TCFL5, TEAD1, TEAD2, TFAP2A, TFCP2, TP53, TP63, TP73, VAX1, VAX2, ZBTB33, ZBTB7C, ZKSCAN1, ZNF449, ZNF740
Column: Table10.xlsx-ME140-Transcription_Factor_Name
Caption: Click here for additional data file

Genes (111): ATF3, BARHL1, CDX2, CREB1, CREM, CUX1, CUX2, DBP, DUX4, DUXA, ELF2, ELF4, ELK1, ELK3, ELK4, ERG, ESR2, ESRRA, ETS1, FEV, FIGLA, FLI1, FOS, FOXI1, FOXP2, GATA1, GATA4, GBX1, GCM1, GCM2, GLI2, GLI3, GLIS2, GMEB2, GRHL1, GSX2, HIF1A, HINFP, HMBOX1, HOXA9, HOXB7, HOXC11, HOXC12, HOXD10, HOXD11, IKZF1, IRF2, IRF7, KLF11, KLF15, KLF2, KLF3, LIN54, MEF2B, MEF2D, MITF, MZF1, NFAT5, NFATC2, NFIC, NFKB1, NFYA, NFYC, NKX2-3, NR1I2, NR2C1, NR2F1, NR2F2, NR4A2, NRF1, ONECUT1, ONECUT2, ONECUT3, OSR2, OVOL1, OVOL2, PAX1, PAX6, PAX9, RFX1, RFX3, RORA, RORB, RUNX3, SCRT2, SIX2, SNAI1, SOX18, SP9, SPIB, TCFL5, TEF, TFAP2C, TFCP2, TGIF2LX, THAP11, USF2, YY1, ZBED1, ZBTB12, ZBTB32, ZBTB33, ZBTB6, ZIC1, ZIC4, ZKSCAN5, ZNF135, ZNF136, ZNF148, ZNF410, ZNF460
Column: Table10.xlsx-ME143-Transcription_Factor_Name
Caption: Click here for additional data file

Paper: PMC8850648 (part 3 of 4)
